Paper: PMC6377759
Source: Rummagene, which extracts columns of genes from supplementary tables. Genes are given as human symbols even where the study used another organism, and not in the table's order.

Column: 12872_2019_Article_1013.nxml--Primer
Caption: Through the microarray analysis of left atria from AF and non-AF rats, **2**  The fold change of differently expressed transcripts (excerpt)CACNB4CACNA1AKCNQ1CAMK2ACAMK2N1GJA9GJA5MMP21PGC-1αNDUFB2PCK1PLA2G4BPLB1ARG1GPT2SCN5ALRRC30WFIKKN2DNAH11GPR52COL12A1COL3A1COL5A1COL6A1COL6A3COL18A1LDHAHK3GUSBGLS2
Genes (12): LRRC30, IGF1, COL12A1, NAV2, AGTR1, COL1A1, COL3A1, MMP19, CCN2, SCN5A, CALCRL, GAPDH

Column: 12872_2019_Article_1013.nxml--Gene_name
Genes (28): MMP12, UGT1A7, KCNJ2, IGF1, MMP17, AGTR1, ALOX5, MMP19, COL9A2, COL15A1, MMP9, KCNK6, CALCRL, CALM2, NT5E, COXFA4L2, NAGLU, TIMP1, P4HA3, GGT5, MMP14, CCN2, COL11A1, GJB5, KCNJ8, PLA2G7, RRM2, ALG5

Column: 12872_2019_Article_1013.nxml--Gene_name_1
Genes (29): GLS2, GPR52, ARG1, DNAH11, GJA5, CAMK2N1, PCK1, COL6A3, GUSB, COL6A1, CACNA1A, MMP21, PLB1, HK3, SCN5A, COL3A1, PLA2G4B, COL18A1, COL12A1, LDHA, COL5A1, CACNB4, GJA9, CAMK2A, GPT2, KCNQ1, WFIKKN2, LRRC30, NDUFB2
